Paper: PMC9157556
Source: Rummagene, which extracts columns of genes from supplementary tables. Genes are given as human symbols even where the study used another organism, and not in the table's order.

Column: Table2.XLSX-TGFβ-pathway-related_genes-Fifty-four_TGFβ-pathway-related_genes_were_identified_from_the_MSigDB
Caption: Click here for additional data file
Genes (54): SPTBN1, TGIF1, BMP2, LEFTY2, PPP1R15A, SMURF1, BMPR1A, JUNB, FKBP1A, CDKN1C, CTNNB1, SMAD3, MAP3K7, FURIN, RHOA, ENG, ID3, APC, ACVR1, SMAD7, TGFBR1, TRIM33, TGFB1, HIPK2, WWTR1, BMPR2, SMAD6, FNTA, SKIL, SLC20A1, IFNGR2, RAB31, CDH1, ID2, CDK9, PPM1A, SMAD1, SMURF2, NOG, KLF10, THBS1, LTBP2, PPP1CA, SERPINE1, TJP1, ARID4B, ID1, NCOR2, XIAP, UBE2D3, PMEPA1, HDAC1, SKI, BCAR3

Column: Table13.XLSX-ICIs-Unnamed_1
Caption: Click here for additional data file
Genes (22): CD200R1, VSIR, PVR, CEACAM1, CD80, ADORA2A, CD200, KIR3DL1, BTLA, PDCD1, CD276, IDO1, CD86, TIGIT, CTLA4, NECTIN2, CD274, LAIR1, LGALS3, HAVCR2, LAG3, VTCN1

Column: Table5.XLSX-magenta_module-TGFβ-pathway-related_genes_in_the_magenta_module
Caption: Click here for additional data file
Genes (241): RNF144A, DAB2, MMP11, TMEM158, COL6A3, MMP2, GPR176, CORIN, ARL4C, SRPX2, CMKLR2, COL11A1, APBA2, ISLR, CCDC184, ADAMTS16, FZD8, ADAMTS2, AXL, NUAK1, BMP1, ARSI, PLBD2, MMP19, CHSY3, MEX3B, FN1, COL6A2, COL1A2, FKBP10, NTM, PTGIR, MAP3K3, JCAD, FOXS1, APCDD1L, CD276, P4HA3, ADGRA2, EFEMP2, FAM20C, GUCA1A, FMO1, NTNG2, CTSK, LUM, TSPAN4, VGLL3, HEYL, GFPT2, SH3PXD2B, LOXL3, TUBA1A, THY1, ADAMTS14, SNAI1, KCND2, UNC5B, MFGE8, MXRA5, REM1, CMTM3, FNDC1, SERPING1, PRRX1, CPXM1, TSPAN9, COL5A2, COL5A3, CCN4, PMP22, TGFB1, INHBA, TGFBI, CALHM2, SYNDIG1, SPARC, DKK3, C1QTNF6, ITGBL1, SUGCT, GPX8, PDGFRB, PODNL1, COL18A1, POGLUT2, PLXDC1, RAB31, TNFSF12, DOK5, ITGA11, SPON2, NOTCH3, DCN, VIM, VCAN, NOX4, AFAP1, MARVELD1, GPR68, SULF1, SERPINH1, RARRES2, ST6GALNAC6, MFRP, SLC12A4, PLPP4, FBLN2, MFAP2, HTRA1, EMILIN1, LRRC32, COL8A1, LOXL1, CRISPLD2, POSTN, BGN, MRC2, RAB3IL1, TENM3, SPHK1, CCDC71L, EMP3, COL1A1, DKK2, CD248, MEIS3, ADAM12, FSTL1, SCARF2, CCN1, HTRA3, ADAMTS12, ZNF469, CYGB, SYDE1, IGFBP3, ATP10A, SFXN3, NNMT, TAFA5, CSGALNACT2, FAP, C3orf80, AEBP1, HIC1, RCN3, WDR86, CTIF, MEDAG, NREP, WNT2, CCN2, CALU, TNFSF4, LZTS1, MXRA8, COL10A1, FSCN1, GNAI2, CPZ, CALHM5, C1S, P3H1, C11orf96, CLEC11A, SERPINF1, THBS1, EPYC, BMP8A, P3H3, DEPP1, ARID5A, RNF122, COPZ2, COMP, GGT5, PDGFC, RGS16, ANTXR1, SMIM3, MSC, ANXA6, LOX, PRR16, TIMP2, CHSY1, CERCAM, TMEM119, C1R, TWIST1, THBS2, IGFBP4, MMP14, VEGFC, VASN, ECM1, FZD1, SDC2, FOXC2, OLFML2B, PLAU, LRRC15, PPP1R18, PDPN, LGALS1, PDLIM7, ANGPTL2, GLIS2, PALM2AKAP2, COL12A1, GLT8D2, COL5A1, SERPINE1, IGFBP7, FBN1, PCOLCE, GALNT15, UBTD1, COL3A1, COL16A1, CTHRC1, PRSS23, SNAI2, SPSB1, CHN1, TIMP1, COL6A1, LHFPL6, CAVIN1, LMCD1, LBH, FSTL3, CDH11, HS3ST3A1, XIRP1, KIF26B, ANOS1, TNFAIP6, GASK1B, ITGB5

Column: Table14.XLSX-T_cell_inflamed_gene-Unnamed_1
Caption: Click here for additional data file
Genes (18): NKG7, CD8A, CCL5, CD274, HLA-E, LAG3, CXCL9, HLA-DRB1, HLA-DQA1, CD27, STAT1, PDCD1LG2, PSMB10, CXCR6, CMKLR1, TIGIT, CD276, IDO1

Column: Table3.XLSX-ssGSEA-Gene_sets_for_calculating_immune_cells_using_the_ssGSEA_algorithm
Caption: Click here for additional data file
Genes (767): LAMP3, MAPK7, GSTA4, WNT5B, S100A9, MRC1, IL17C, FCRL6, PNPLA6, MICA, RPS7, L1CAM, DACH1, ACADM, MBP, CSF3R, PNOC, INKA2, RUNX2, SIGLEC7, LDB3, MAN1B1, RALB, SLC25A37, PTGS2, CNR1, CAMTA1, CAPZA1, PDCD1LG2, HSPA6, RAB1A, AKR7A3, TLR8, RAET1E, CD207, SLAMF9, DNAJC12, RETREG1, CLEC9A, IL21R, F12, SKAP1, KANK2, BCL2, SORL1, GM2A, FCRL2, DAPP1, CDH3, CD72, CDC5L, CRYBB1, CLEC10A, ZEB2, CLEC1A, CASP5, IL17RE, ADGRE3, DGKH, HNMT, GBP3, MPZL1, RRAGD, FABP5, MS4A1, MDH1, ITGA2B, RRP12, CFLAR, KRT86, VNN1, CCL1, DPYD, ALDH1A2, KNTC1, STAP1, HDGFL2, B3GAT1, TBX21, FN1, THBD, BLK, IL2RB, FABP1, DUSP2, C5orf15, P2RY14, TAL1, CD300LF, DUSP6, KLRF1, TEX264, GLUD1, IL17F, CFP, GLIPR1, GNLY, CSF2RA, TSLP, PELO, CCNB1, FUT5, EXO1, GSS, FCRL3, KIR2DL3, CDKN3, GPR18, C1QC, KIR2DS2, LGALS1, CSE1L, GMPR, DARS1, PQBP1, IL12A, XRCC6, ATP6V1B2, GLS2, DYNLL1, CDC7, CD160, LIPA, BST2, TFEC, ICAM2, GZMK, CD79B, CCL18, CEACAM8, SLC35B3, DLC1, BCL11B, HLA-E, CD33, CCT6B, EGR3, CRTAM, ELMOD3, CCL26, PGGHG, NR4A3, SAMSN1, FYN, SPCS3, SLC18A2, SAV1, TLR9, SEC14L1, CD86, GZMA, SLC15A3, GEMIN6, MS4A6A, NCR2, GNAI1, CLTB, P2RY10, ABTB1, PLEK, HSPB6, HLA-DQA2, AQP3, SETD7, CLCN5, STEAP4, TMPRSS3, FGF2, TRAT1, CD37, MGAM, ACP5, GIPR, GAB3, RPS24, BZW2, CPA3, SFXN3, MARCKSL1, NCAM1, ITGB4, FFAR2, UBA52, LAMP2, HLA-DOB, CDK5, BRIP1, CD84, KIRREL3, OGT, FCGR2A, PROK2, CCR7, EVI5, UQCRB, NUF2, CSRP2, BST1, CD300LB, BCL6, YBX2, ADA2, TRAF1, CD83, NOTCH3, LIME1, KLHL7, RETNLB, CDK5R1, TPK1, TNFSF14, PHLDA1, SELE, SIGLEC8, ERBB3, TRADD, PORCN, BIRC5, CTBS, IL32, ISM2, REPS1, LRP1, FCRL5, PDCD6, AKT3, ACAP1, INPP5F, HS3ST1, KIR2DL1, GPR183, COL23A1, BACH2, TNFAIP2, RGS16, GFPT2, MPL, ADRM1, GPR25, SELL, ST3GAL6, AQP9, RUBCN, BIRC3, PKD2L2, CD22, TACSTD2, GZMH, PRC1, ASB2, DAB2, TNFRSF10C, ATP5MG, SELP, NDUFB9, RPL37A, CD96, CD4, SPIB, CYBB, CD109, TMBIM6, CD7, KLRG1, MAK, CTSZ, HVCN1, AXL, IDH3A, FCRL4, ALDH3A2, CCL13, DYRK2, FRAT2, HAL, KLRC1, CTSS, SIGLEC5, STAC, ITGAM, PSAP, CHST12, CCR2, GREM2, CD36, F11R, TIGIT, IL23A, GPRC5C, FCGR2B, LRRC32, ETS1, GASK1B, MSRB1, CCNA1, CD68, S100A12, USP9Y, APOL3, TYRO3, DLEU7, ESCO2, THUMPD2, ICAM3, STAB1, FUT4, UPP1, ITGA4, CD300E, METTL21A, NCF1, VIM, KIR2DL2, CCL14, EIF3M, SPP1, BTNL8, GPX1, DPP4, HELLS, CSF1, CD27, KIF11, HEY1, RPS9, BTN3A2, PKM, IL5RA, ENG, CAPG, LTC4S, FCAR, ITGA9, CA2, GATA3, C5AR2, MARCO, MFAP3L, CNPY3, CYRIA, S100A8, CEBPA, PDE4B, IL10RB, CCL23, FOXP3, EIF4A1, CD6, CSTB, TIPIN, EMP3, RAB38, STAT5B, IL4R, FCGR2C, SP100, FSTL1, CDC25C, PTGDR2, TMED2, FCGR3B, FOSL1, TNFRSF6B, PILRA, ITGB2, ENPP1, AHNAK, LSP1, LILRA5, ATP6V1A, ELMO2, C1orf162, EXOSC9, CYTH1, GPR65, MS4A2, IGFBP5, ITGAL, FRMD4A, GNG7, C3AR1, TRAF3IP2, FCER1G, FZR1, HLA-DMB, CCL20, CDHR1, MINPP1, UBD, SIRPA, NME8, ARL1, IGSF6, CALD1, CCR5, ITGB1, ULBP1, MICB, ATP10D, NRP2, PTGES2, GRIN1, KLF5, CARD8, DOC2B, CD101, IL17A, TREM2, SNURF, AHCYL1, FCGR1A, IL3RA, HLA-DQA1, RYR1, NPL, LILRB5, GZMM, CETN3, CHST15, KRT23, GPR137B, TNFRSF17, IKZF1, DAPK2, GATM, AIF1, CSTA, MMP12, CENPF, PDGFRL, PTRH2, OFD1, CXCR6, NUCB2, DHFR, ACTG1, DAPK1, RGS1, NFATC2IP, AHSA1, DCAF12, TNFRSF11A, XPO6, TOGARAM2, TCL1A, NFKBIA, PHRF1, EXOC6, FLT3LG, ITIH2, FBXO30, PRDX1, AIM2, LONRF3, CD55, ENTPD5, FZD2, ZAP70, KIR2DS4, ANK1, IL17RA, IFT80, STAT5A, BASP1, PDIA4, DBNL, SIGLEC1, GPSM3, CD209, ZCRB1, DUSP14, IFI16, SRA1, METRNL, FGF7, DAXX, MLST8, CD302, KIR2DS5, ANXA5, FADD, CD47, CLIC2, MMP15, TREML4, TOX4, ILDR1, TNIP2, ATP5F1A, C1QB, CYP27A1, SMAD4, LTK, PRSS23, NOS2, PTGIR, ST8SIA4, FCGR3A, CCR9, LAMC1, LCK, HK3, ACTN4, CFHR3, B3GALNT1, SMCO4, HDAC9, CSF1R, RCSD1, KRT80, RDX, CTSD, LST1, ITK, HSD11B1, CCL5, COL4A1, CAVIN2, FCRLA, CHRM3, CRTC2, FES, FERMT3, VCAM1, ALDH9A1, NOL11, ALCAM, DRC2, TXNIP, FUCA1, NCOA4, FPR1, ALOX15, CYLD, ATIC, CXCL1, COX7A2L, LAIR2, RAB27B, HOXA1, NTRK1, PARVG, HAVCR1, ARHGAP25, CLEC5A, CXCR4, CTPS1, IL34, GUSB, CD38, CCL4, CLEC4C, ABCA1, CD180, SIGLEC14, CD53, LMNB1, HLA-DPA1, PLA2G4A, CBX6, CD151, ACTR3, PDCD1, CD40, CCDC88A, AHCYL2, SIGLEC10, C1GALT1C1, CD1D, CXCR1, ADAM28, SCG2, DEPDC5, ASGR2, ADGRE1, MNDA, COL5A3, S100A4, IVNS1ABP, IFITM2, DOCK9, UBASH3A, KIR3DL2, FCN1, SYNM, DLL4, SIK1, RNF141, ABCB1, IL17RC, SDCBP, BCL2L1, FURIN, CCL3L1, NEFL, STX4, SIRPG, CXCR2, LCORL, HAPLN3, ABCD1, ABHD3, CYP27B1, RARA, KLHL21, TREM1, LGMN, CD3D, ADAMTS3, CR2, CCNA2, RAE1, ATP5F1B, CRTC3, ADAM12, AMT, IARS1, GPT2, DAZAP2, CREB1, ZCCHC2, ASGR1, HSPA4, CD59, CREB3L4, CASP3, GDE1, PDE6C, CDA, B3GALT2, CD8A, KIR2DS1, FPR2, BBS12, FTL, GABARAP, HUNK, SIT1, TNFRSF1A, OSBPL1A, ABAT, RHOA, PTGS1, CLEC4A, CD2, F13A1, RNASE2, ARHGAP15, EZH2, CNPY4, ENC1, PSAT1, IL26, FGF18, CTSG, CD19, HRH1, FOSB, RNASE3, AKNA, CSF2, IGF1, C2CD4A, PDPN, APOBEC3A, CD3G, CDH2, NKG7, CD69, CD3E, RBMS3, CD48, CD70, CD63, HTR2B, PLAU, MOCOS, IGF2, COL4A4, AICDA, MMD, TREML1, SIGLEC9, CASQ1, PTGER2, HIGD1A, UPK3A, C1orf54, CLEC17A, TAGAP, ADAMTS12, HLA-DPB1, FCER1A, MC5R, FASLG, RNF128, CD52, NIBAN3, CMKLR1, MAGED1, IRAG2, WIPF1, EIF1, TIMM13, MYL6B, EMP1, HDC, SIGLEC6, CCL21, SH3KBP1, KDM4C, IL18BP, FST, MMP25, CD200, SLA, ADAM8, PSMC4, CPM, CLIC3, VNN2, CCL3L3, C2CD4B, ARHGAP10, NRP1, IRF1, GRB2, CMA1, FCRL1, MYC, NAA16, SERTAD2, ANKRD22, HIVEP2, ATM, BTN2A2, FKBP4, DDX17, P2RX5, PIK3IP1, CNR2, DAB1, RNF125, RTKN2, SLC6A4, DDX55, CSNK2A2, SOX5, AMPD2, IL1RN, CD14, TRIB2, GATA2, CEACAM3, SH2D6, MICAL3, CFL1, CLEC7A, BMI1, LRRC42, ADCY9, HS2ST1, SLC7A7, NCR1, KIR3DL1, CREB5, GPR27

Column: Table8.XLSX-prognostic_genes-Univariate_Cox_regression_analysis_filtered_101_genes_with_prognostic_values_in_the_magenta_module
Caption: Click here for additional data file
Genes (100): NNMT, PRRX1, CCDC184, MFAP2, CRISPLD2, ITGBL1, IGFBP7, DCN, INHBA, GPX8, EFEMP2, COL1A2, ANOS1, VGLL3, POSTN, NREP, DOK5, P3H3, CHSY3, VEGFC, LOXL3, APCDD1L, GPR176, FAP, OLFML2B, SERPINF1, COL10A1, SDC2, TIMP2, THBS1, GLT8D2, C11orf96, CCN2, AEBP1, NOX4, HTRA3, TENM3, DEPP1, SERPINE1, MARVELD1, COL5A2, FNDC1, LOX, EPYC, ADAM12, TUBA1A, LUM, CCN1, FSTL1, ANTXR1, PDGFRB, LHFPL6, COPZ2, CDH11, CMKLR2, HEYL, CTSK, THY1, SEPTIN4, MEDAG, JCAD, COL3A1, THBS2, CMTM3, RAB31, NTM, FN1, SRPX2, GGT5, CALHM5, ISLR, GFPT2, BGN, PRSS23, GALNT15, CTHRC1, LRRC32, SNAI2, RNF144A, DAB2, ADAMTS12, FKBP10, LBH, P4HA3, MXRA8, PDGFC, SUGCT, FBN1, HTRA1, VIM, SPARC, VCAN, AXL, CPZ, GASK1B, COL8A1, FOXS1, KCND2, NUAK1, PLXDC1
